Paper: PMC8783131
Gene lists read by software from the paper's tables and supplementary files (Rummagene). Names were converted to human gene symbols, whatever the organism studied; row order is not kept.

Column: main.nxml--Gene
Caption: VPA and the remaining 16 genes included 8 genes each of ATRA and VPA (**Table 1**)  25 nephrotic syndrome (NS) related genes common to all trans retinoic acid (ATRA) and valproic acid (VPA)AGTR2MAPK1CCR2PDE5AMAPK14EGFRCYP2C19ELANEFLT1CCR5EDNRAMMP1MMP9ESR1PPARGCNR1NR3C1ERBB2PRKCAADORA2APTGS2MAPK3NFE2L2PTPRCCYP3A4
Genes (25): ADORA2A, AGTR2, CCR2, CCR5, CNR1, CYP2C19, CYP3A4, EDNRA, EGFR, ELANE, ERBB2, ESR1, FLT1, MAPK1, MAPK14, MAPK3, MMP1, MMP9, NFE2L2, NR3C1, PDE5A, PPARG, PRKCA, PTGS2, PTPRC

Column: mmc2.xlsx-STRING_50_interacting_proteins-queryItem; mmc2.xlsx-STRING_50_interacting_proteins-preferredName
Caption: Multimedia component 2
Genes (50): ADIPOQ, AREG, CBL, CBLB, CCL2, CCL4, CCL5, CDH1, CREBBP, DUSP1, DUSP16, DUSP6, EDN1, EGF, EREG, GRB2, HBEGF, HMOX1, HRAS, HSP90AA1, JUN, KEAP1, KRAS, LCK, MAPKAPK2, MAPKAPK3, MPO, NCOA1, NCOA2, NRG1, NRP1, PEA15, PELP1, PGF, PICK1, PIK3R1, PLCG1, PPARGC1A, PTPN11, PTPRR, RPS6KA1, RXRA, SHC1, SLPI, STAT3, TAB1, TGFA, TIMP1, VEGFA, VEGFB

Column: mmc6.xlsx-Degree_values-Matching_Attribute; mmc6.xlsx-Degree_values-name; mmc6.xlsx-Degree_values-shared_name
Caption: Multimedia component 6
Genes (75): ADIPOQ, ADORA2A, AGTR2, AREG, CBL, CBLB, CCL2, CCL4, CCL5, CCR2, CCR5, CDH1, CNR1, CREBBP, CYP2C19, CYP3A4, DUSP1, DUSP16, DUSP6, EDN1, EDNRA, EGF, EGFR, ELANE, ERBB2, EREG, ESR1, FLT1, GRB2, HBEGF, HMOX1, HRAS, HSP90AA1, JUN, KEAP1, KRAS, LCK, MAPK1, MAPK14, MAPK3, MAPKAPK2, MAPKAPK3, MMP1, MMP9, MPO, NCOA1, NCOA2, NFE2L2, NR3C1, NRG1, NRP1, PDE5A, PEA15, PELP1, PGF, PICK1, PIK3R1, PLCG1, PPARG, PPARGC1A, PRKCA, PTGS2, PTPN11, PTPRC, PTPRR, RPS6KA1, RXRA, SHC1, SLPI, STAT3, TAB1, TGFA, TIMP1, VEGFA, VEGFB

Column: mmc7.xlsx-Dexamethasone_target-Gene_name
Caption: Multimedia component 7
Genes (126): ABCB1, ABCB11, ABCC2, ABCC3, ABCC4, ACHE, ADORA1, ADORA2A, ADORA3, ADRA1D, ADRA2A, ADRA2B, ADRA2C, ADRB1, ADRB2, ADRB3, AGTR2, ALB, APEX1, AR, ATAD5, AVPR1A, BDKRB2, CA2, CALCR, CASP1, CBX1, CCKAR, CCR2, CCR4, CCR5, CHRM1, CHRM2, CHRM3, CHRM4, CHRM5, CNR1, CTSG, CXCR1, CXCR2, CYP1A2, CYP2A6, CYP2C19, CYP2C9, CYP2D6, CYP2E1, CYP2J2, CYP3A4, CYSLTR1, DRD1, DRD2, DRD3, DRD4, EDNRA, EGFR, ELANE, EPHX2, ERBB2, ESR1, ESR2, FLT1, FPR2, FYN, HMGCR, HRH1, HRH2, HTR2A, HTR2B, HTR2C, HTR6, ICAM1, IDH1, ITGAL, ITGB2, JUN, KCNH2, LCK, MAOA, MAPK1, MAPK14, MAPK3, MC3R, MC4R, MC5R, MMP1, MMP9, NFE2L2, NPY1R, NPY2R, NR1H4, NR3C1, NR3C2, OPRD1, OPRK1, OPRM1, PDE5A, PGR, PLA2G1B, PLA2G5, PPARD, PPARGC1A, PPP3CA, PRKCA, PTAFR, PTGS1, PTGS2, PTPRC, RELA, RGS4, SIGMAR1, SLC47A1, SLC6A2, SLC6A3, SLC6A4, SLCO1A2, SLCO1B1, SLCO1B3, SLCO2B1, TACR1, TACR2, TARDBP, TBXAS1, TDP1, TNF, TSHR, VIPR1

Column: mmc5.xlsx-Target-Protein_Interactions-node1
Caption: Multimedia component 5
Genes (60): ADIPOQ, AGTR2, AREG, CBL, CBLB, CCL2, CCL4, CCL5, CCR2, CCR5, CDH1, CREBBP, CYP2C19, DUSP1, DUSP16, DUSP6, EDN1, EDNRA, EGF, EGFR, ELANE, ERBB2, EREG, ESR1, FLT1, GRB2, HBEGF, HMOX1, HRAS, HSP90AA1, JUN, KEAP1, KRAS, LCK, MAPK1, MAPK14, MAPK3, MAPKAPK2, MMP1, MMP9, NCOA1, NCOA2, NFE2L2, NR3C1, NRG1, NRP1, PELP1, PGF, PICK1, PIK3R1, PLCG1, PPARG, PPARGC1A, PRKCA, PTGS2, PTPN11, SHC1, STAT3, TIMP1, VEGFA

Column: mmc5.xlsx-Target-Protein_Interactions-node2
Caption: Multimedia component 5
Genes (61): CBLB, CCL4, CCL5, CCR2, CCR5, CNR1, CREBBP, CYP3A4, DUSP6, EDN1, EDNRA, EGF, EGFR, ERBB2, EREG, ESR1, FLT1, GRB2, HBEGF, HRAS, HSP90AA1, JUN, KEAP1, KRAS, LCK, MAPK1, MAPK14, MAPK3, MAPKAPK2, MAPKAPK3, MMP1, MMP9, MPO, NCOA1, NCOA2, NFE2L2, NR3C1, NRG1, NRP1, PEA15, PELP1, PGF, PIK3R1, PLCG1, PPARG, PPARGC1A, PRKCA, PTGS2, PTPN11, PTPRC, PTPRR, RPS6KA1, RXRA, SHC1, SLPI, STAT3, TAB1, TGFA, TIMP1, VEGFA, VEGFB

Column: mmc1.xlsx-1733_NS_genes-Gene
Caption: Multimedia component 1
Genes (1573): A2M, ABCA1, ABCB1, ABCC1, ABCC11, ABCC8, ABCD1, ABL1, ABO, ACACA, ACAT1, ACCS, ACE, ACE2, ACKR1, ACKR2, ACLY, ACOXL, ACP5, ACR, ACSL4, ACTA2, ACTB, ACTN4, ACTR3, ACYP2, ADA, ADA2, ADAM10, ADAMTS1, ADAMTS13, ADCYAP1, ADD1, ADD2, ADIPOQ, ADM, ADM2, ADORA2A, AGBL2, AGER, AGT, AGTR1, AGTR2, AHCY, AHI1, AHSA1, AICDA, AIF1, AIMP2, AKR1B1, AKT1, AKT2, ALB, ALDH2, ALG13, ALOX15, ALOX5, ALOX5AP, ALPK1, AMMECR1, AMN, ANGPT1, ANGPT2, ANGPT4, ANGPTL2, ANGPTL3, ANGPTL4, ANK3, ANKRD1, ANKRD16, ANLN, ANP32B, ANPEP, ANTXR1, ANXA5, APCS, APEX1, APLN, APOA1, APOA2, APOA4, APOB, APOBEC2, APOC1, APOE, APOH, APOL1, APOM, APPL1, APRT, AQP1, AQP2, AQP4, AR, AREG, ARHGAP24, ARHGDIA, ARHGEF5, ARHGEF7, ARL6, ARRB1, ARRB2, ARSB, ART1, ASCC1, ATAD1, ATF6, ATG5, ATG7, ATL1, ATM, ATN1, ATP5F1B, ATP6AP2, ATP7B, ATR, AURKB, AVIL, AVP, AXDND1, AXL, AZGP1, AZU1, B2M, B4GALT1, B4GALT7, BACH1, BAK1, BAP1, BAX, BAZ1B, BBIP1, BBS1, BBS10, BBS12, BBS2, BBS4, BBS5, BBS7, BBS9, BCL2, BCL2L1, BCL3, BCR, BDKRB1, BDNF, BECN1, BEST1, BGN, BID, BLK, BLNK, BMI1, BMP2, BMP5, BMP6, BMP7, BMS1, BRAF, BRD2, BRD4, BRSK1, BSG, BSND, BTC, BTNL2, C1GALT1, C1GALT1C1, C1QA, C1QB, C1QL1, C1QTNF6, C1R, C1S, C2, C3, C3AR1, C4A, C4BPA, C4BPB, C5, C5AR1, C5AR2, C6, C7, C9, CABIN1, CADM1, CALB1, CALB2, CALR, CAMK4, CAPG, CARD9, CASK, CASP10, CASP3, CASP8, CASP9, CASR, CAST, CAT, CAV1, CBS, CCL1, CCL13, CCL19, CCL2, CCL20, CCL21, CCL22, CCL27, CCL3, CCL4, CCL5, CCL7, CCN2, CCN3, CCN4, CCND1, CCNG2, CCR1, CCR10, CCR2, CCR5, CCR6, CCR7, CD14, CD163, CD19, CD2, CD226, CD247, CD27, CD274, CD276, CD28, CD2AP, CD36, CD37, CD38, CD40, CD40LG, CD44, CD46, CD48, CD55, CD59, CD5L, CD63, CD68, CD69, CD74, CD79A, CD80, CD81, CD86, CD9, CDAN1, CDC42, CDC42BPG, CDH1, CDH9, CDK15, CDK16, CDK2AP2, CDK5, CDKN1A, CDKN1B, CDKN1C, CDKN2A, CEBPB, CEP290, CERT1, CETP, CFAP418, CFB, CFD, CFH, CFHR1, CFHR3, CFHR5, CFI, CFL1, CFTR, CHD7, CHGA, CHI3L1, CHP1, CHPF, CHRDL1, CHST14, CIB1, CIB2, CIC, CILK1, CLCN5, CLCNKB, CLDN1, CLDN2, CLDN7, CLEC11A, CLEC14A, CLIC4, CLIP2, CLU, CMA1, CMIP, CNBP, CNDP1, CNKSR3, CNN1, CNP, CNR1, CNR2, CNTN1, COA8, COL11A2, COL18A1, COL1A1, COL1A2, COL3A1, COL4A1, COL4A2, COL4A3, COL4A4, COL4A5, COL8A1, COL8A2, COLEC11, COMMD3-BMI1, COPB2, COQ2, COQ6, COQ7, COQ8B, COQ9, CORIN, CORO1C, COX10, COX14, COX20, COX6B1, COX8A, CP, CR1, CRB2, CREB3L4, CRELD2, CREM, CRH, CRISP2, CRK, CRMP1, CRP, CRY1, CRYGC, CSF1, CSF2, CSF3, CSK, CSNK2A2, CST3, CTF1, CTH, CTLA4, CTNNB1, CTNS, CTSB, CTSL, CTSS, CUBN, CUL3, CUX1, CX3CL1, CX3CR1, CXCL1, CXCL10, CXCL12, CXCL16, CXCL6, CXCL8, CXCL9, CXCR3, CXCR4, CXCR5, CYBB, CYGB, CYP11B2, CYP19A1, CYP21A2, CYP2C19, CYP3A4, CYP3A5, CYP4A11, DAPK2, DCLRE1C, DCN, DDAH1, DDC, DDIT3, DDN, DDOST, DDR1, DDR2, DECR1, DEFA3, DEFA5, DENR, DERL2, DES, DGAT1, DGKE, DHX40, DKK3, DLST, DLX5, DMPK, DMRT3, DNAH8, DNAJB9, DNASE1, DNASE1L3, DNER, DNM1L, DNMT1, DNMT3A, DOT1L, DPP4, DROSHA, DTL, DUSP1, DUSP4, E2F3, ECE1, ECM1, ECT2, EDA, EDN1, EDNRA, EDNRB, EFNA5, EFS, EGF, EGFL8, EGFR, EGLN1, EGLN3, EGR1, EHHADH, EHMT1, EIF1, EIF3A, EIF4A2, EIF4E, EIF4EBP1, EIF4G1, ELANE, ELAVL2, ELL2, ELN, ELP1, ELP2, EMB, EMP2, ENAH, ENG, ENO1, ENPEP, ENTPD1, EPAS1, EPHB2, EPHX2, EPO, EPOR, EPX, ERBB2, ERBB4, ERCC4, ERCC6, ERCC8, ERN1, ESPN, ESR1, ETV5, ETV6, EXOSC3, EXT1, EXT2, EYA1, EZH2, EZR, F10, F2, F2R, F2RL1, F3, F5, F9, FABP1, FABP4, FAH, FAN1, FAS, FASLG, FASN, FASTKD2, FAT1, FBN1, FBXO28, FBXW7, FCAR, FCGR2A, FCGR2B, FCGR3A, FCGR3B, FCGRT, FCRL3, FCRLB, FDCSP, FDPS, FDX1, FERMT2, FES, FFAR1, FFAR4, FGA, FGF10, FGF2, FGF21, FGF23, FGFR2, FGFR3, FH, FHL1, FHL2, FIS1, FKBP5, FLI1, FLII, FLT1, FLT4, FN1, FOS, FOSB, FOSL1, FOSL2, FOXC1, FOXC2, FOXD1, FOXM1, FOXO1, FOXO3, FOXP2, FOXP3, FST, FUT8, G6PC1, GAA, GABPA, GALNS, GAPDH, GAS6, GAST, GATA3, GATA4, GBA1, GBE1, GCA, GCG, GCLM, GDE1, GDF11, GDF15, GDNF, GH1, GJA1, GJA5, GJB1, GLA, GLB1, GLCCI1, GLI1, GLI2, GLI3, GLIPR2, GLIS2, GLO1, GLP1R, GLS, GNA12, GNAO1, GNAQ, GNB3, GNE, GNG2, GOLGA2, GORASP1, GPAM, GPANK1, GPBAR1, GPC5, GPNMB, GPR183, GPR84, GPX1, GRAP2, GREM1, GSK3B, GSN, GSTA3, GSTM1, GSTP1, GSTT1, GTF2I, GTF2IRD1, GUCA2A, GUCA2B, GUK1, GUSB, HAS2, HAVCR1, HAVCR2, HBEGF, HCK, HCLS1, HDAC1, HDAC2, HDAC4, HDAC9, HECW1, HELT, HES1, HGF, HHAT, HHIP, HIF1A, HIF1AN, HIPK2, HLA-A, HLA-B, HLA-DMA, HLA-DMB, HLA-DPA1, HLA-DPB1, HLA-DQA1, HLA-DQA2, HLA-DQB1, HLA-DQB2, HLA-DRA, HLA-DRB1, HLA-DRB3, HLA-G, HMBS, HMGB1, HMGB2, HMGN1, HMOX1, HNF1B, HNF4A, HNRNPD, HORMAD2, HP, HPGDS, HPSE, HPSE2, HPX, HRAS, HSD11B2, HSP90AA1, HSP90B1, HSPA4, HSPA5, HSPB1, HSPB2, HSPB3, HSPD1, HSPG2, ICAM1, ICAM3, ID2, IFI27, IFIH1, IFNA1, IFNA13, IFNA2, IFNG, IFT172, IFT27, IGF1, IGFBP1, IGFBP7, IGHMBP2, IGK, IKBKB, IKBKG, IKZF1, IKZF3, IL10, IL11, IL12B, IL13, IL16, IL17A, IL17RA, IL18, IL18BP, IL1A, IL1B, IL1R1, IL1R2, IL1RN, IL2, IL21, IL22, IL22RA1, IL23A, IL23R, IL2RA, IL2RB, IL2RG, IL33, IL4, IL4R, IL5, IL5RA, IL6, IL6ST, IL7R, IL9, ILK, IMMT, INF2, ING4, INS, INSR, INTU, INVS, IQGAP1, IRAK1, IRAK4, IRF4, IRF5, ISG20, ISYNA1, ITGA2, ITGA3, ITGA5, ITGA8, ITGAE, ITGAM, ITGAV, ITGAX, ITGB1, ITGB2, ITGB3, ITGB4, ITSN2, JAG1, JAK3, JCHAIN, JUN, JUNB, JUND, KANK1, KANK2, KANK4, KAT2B, KAT5, KCNE5, KCNJ1, KCNN4, KDM6A, KDR, KEAP1, KHSRP, KIF15, KIF1B, KIRREL1, KIT, KITLG, KL, KLF15, KLF4, KLF5, KLF6, KLHDC8B, KLK1, KLKB1, KNG1, KRAS, KRT1, KRT20, KRT31, LAGE3, LAIR1, LAMA5, LAMB2, LAMC2, LAMP1, LAMP3, LAMTOR2, LAPTM5, LAYN, LBP, LCAT, LCN2, LDLR, LEFTY1, LEP, LEPR, LGALS1, LGALS3, LGALSL, LGMN, LHFPL2, LIF, LIG4, LIMK1, LIPC, LMAN1, LMNA, LMNB2, LMX1B, LOC102723407, LOC102724971, LOX, LOXL2, LPA, LPIN2, LPL, LPP, LRP2, LRPAP1, LRPPRC, LTA, LTA4H, LTB4R, LTBP1, LTBR, LTC4S, LY96, LYZ, LZTFL1, MAD2L2, MAF, MAFB, MAGI1, MAGI2, MAN2B1, MANF, MAP1S, MAP2K7, MAP3K1, MAP3K14, MAP3K5, MAP3K7, MAP6, MAPK1, MAPK14, MAPK3, MAPK8, MAPKAPK2, MARCHF6, MARS1, MASP1, MAT2B, MAX, MBL2, MBP, MBTPS1, MC1R, MCM3, MDH2, MDM2, MDM4, MEFV, MERTK, MEST, MET, MFAP1, MFHAS1, MFN2, MGAT5, MGP, MIF, MIP, MKKS, MKS1, MLKL, MLXIPL, MLYCD, MMACHC, MMP1, MMP11, MMP12, MMP13, MMP14, MMP2, MMP3, MMP7, MMP9, MMRN1, MOB1A, MOB4, MOK, MPDU1, MPG, MPO, MPV17, MRS2, MRTFA, MS4A1, MS4A6A, MSC, MSH3, MSI1, MSN, MT-ATP6, MT-CO1, MT-CO2, MT-CO3, MT-ND1, MT-ND4, MT-ND5, MT-ND6, MT1B, MTHFR, MTM1, MTMR3, MTNR1A, MTOR, MTR, MTSS2, MTTP, MUC1, MUC16, MUC20, MUCL3, MUTYH, MX1, MYC, MYCT1, MYD88, MYH1, MYH10, MYH9, MYL9, MYO1C, MYO1E, MYOC, MYOCD, MYOM2, MYSM1, MZB1, NAGLU, NARS2, NBAS, NCF2, NCK1, NCK2, NCKAP5, NCOR2, NDRG2, NEFH, NEIL1, NEO1, NES, NEU1, NEUROG1, NFASC, NFE2L2, NFKB1, NGF, NGFR, NIBAN1, NLRC5, NLRP3, NOD1, NOD2, NOS1, NOS2, NOS3, NOTCH1, NOTCH2, NOTCH3, NOX4, NOX5, NPHP1, NPHP3, NPHP4, NPHS1, NPHS2, NPNT, NPPB, NPPC, NPR1, NPY, NQO1, NR0B1, NR1H4, NR1I2, NR2C2, NR2E3, NR3C1, NR3C2, NR4A1, NR5A1, NR5A2, NREP, NRG4, NRK, NRP1, NRP2, NSD3, NT5C1A, NT5E, NTN4, NTRK1, NTS, NUP107, NUP133, NUP160, NUP205, NUP37, NUP85, NUP93, OCRL, OFD1, OGA, OLFM1, OLR1, OPTN, OSGEP, OSM, OTUB1, P2RX7, P2RY2, P3H4, PADI4, PAGR1, PAK1, PAK2, PAMR1, PAQR3, PARM1, PARN, PARP1, PAX2, PAX8, PBK, PCNA, PCSK1, PCSK9, PDCD6IP, PDE4A, PDE5A, PDGFA, PDGFB, PDGFC, PDGFD, PDGFRB, PDIA3, PDIK1L, PDLIM1, PDLIM2, PDPN, PDSS2, PEBP4, PECAM1, PER2, PERCC1, PET100, PGC, PHB1, PHB2, PHF14, PHLDB1, PIAS1, PIGR, PIK3CA, PIK3CB, PIK3CD, PIK3CG, PINK1, PITX1, PKD1, PKD2, PKHD1, PKM, PKN1, PLA2G1B, PLA2G2A, PLA2G4A, PLA2G6, PLA2G7, PLA2R1, PLAAT4, PLAT, PLAU, PLB1, PLCE1, PLCG1, PLCG2, PLCL1, PLD4, PLEC, PLEKHA7, PLEKHH2, PLEKHO1, PLG, PLPP3, PLXNA3, PMM2, PMP22, PNPLA2, POC5, PODXL, POLA1, POLDIP2, POLR3E, POMC, PON1, POSTN, POTEF, POU5F1, PPARA, PPARG, PPARGC1A, PPBP, PPID, PPIF, PPP1R15A, PPP2CA, PPT2, PRC1, PRDX1, PREP, PRF1, PRKAA1, PRKAA2, PRKACG, PRKCA, PRKCB, PRKCD, PRKN, PRMT1, PRODH, PROM1, PRRC2A, PRRT2, PRRX1, PRSS55, PRTN3, PSIP1, PSMB8, PSORS1C1, PSTPIP1, PTEN, PTER, PTGDR2, PTGDS, PTGER3, PTGES, PTGS2, PTH, PTHLH, PTPN22, PTPN6, PTPRC, PTPRD, PTPRO, PTPRU, PTX3, PXDN, PXK, PYCARD, QTRT1, RAB11A, RAB38, RAB5A, RABEP2, RABGEF1, RAC1, RACK1, RAF1, RAG1, RAG2, RAP1A, RAP1B, RAP1GAP, RAPGEF2, RAPGEF3, RAPGEF5, RARA, RASAL1, RASGRP1, RBM45, RELA, REN, RESP18, RET, RFC2, RGCC, RGS1, RGS2, RHO, RHOA, RHOF, RHOV, RIPK3, RLN1, RLN2, RNASE3, RNF111, RNF19A, RNF34, RNF5, RNLS, RNPC3, ROCK2, ROS1, RPL10A, RPL17, RPL23, RPP14, RPS19, RPS27A, RPS6KA1, RPS6KB1, RTN1, RUNX1, RYR2, S100A10, S100A4, S100A8, S100A9, SAA1, SALL1, SARS2, SAV1, SCAI, SCARB2, SCGB1A1, SCN7A, SCNN1A, SCNN1B, SCO1, SDC1, SDC2, SDC4, SDCCAG8, SDHA, SDHAF2, SDHB, SDHC, SDHD, SDK1, SEC61A1, SELE, SELL, SELP, SEMA6A, SEMA7A, SERPINA1, SERPINA3, SERPINB2, SERPINB3, SERPINB7, SERPINC1, SERPINE1, SERPINF1, SERPING1, SESN2, SETD2, SETD7, SF3B6, SFRP1, SFRP5, SFTA2, SFTPC, SFTPD, SGK1, SGMS1, SGPL1, SH2B1, SH2D1A, SIGLEC7, SIRPA, SIRT1, SIRT2, SIRT3, SIRT6, SIX2, SKIL, SLAMF1, SLC12A1, SLC12A3, SLC17A5, SLC25A11, SLC27A2, SLC2A1, SLC33A1, SLC35A1, SLC37A4, SLC3A1, SLC43A3, SLC52A1, SLC52A2, SLC5A1, SLC5A2, SLC7A7, SLC9A1, SLIT2, SLITRK6, SMAD1, SMAD2, SMAD3, SMAD4, SMAD7, SMARCA1, SMARCAL1, SMN1, SMN2, SMOC2, SMPDL3B, SMUG1, SMURF1, SMURF2, SNAI1, SNAP29, SNED1, SNRPA, SNRPB, SNRPD1, SNRPN, SNURF, SNX9, SOAT1, SOAT2, SOCS1, SOCS3, SOCS5, SOCS7, SOD1, SOD2, SORCS1, SOS1, SOST, SOX4, SOX9, SPARC, SPG7, SPHK1, SPHK2, SPN, SPP1, SPRY2, SPZ1, SQOR, SRF, SRR, SRY, SST, ST3GAL4, ST6GAL1, ST6GALNAC2, STAT1, STAT3, STAT4, STAT5A, STAT6, STMN1, STOM, STOX1, STRIP1, STS, STT3A, STX2, SUB1, SYK, SYNPO, SYT1, SYVN1, TAAR5, TACO1, TAGLN, TAP1, TBC1D8B, TBC1D9, TBL2, TBPL1, TBX1, TBX18, TBX3, TCF19, TCF3, TDO2, TEK, TERF2IP, TET1, TET2, TF, TFAM, TFE3, TFF3, TFG, TFPI, TFRC, TGFA, TGFB1, TGFB1I1, TGFB2, TGFB3, TGFBI, TGFBR1, TGFBR2, TGM2, THBD, THBS1, THEMIS2, THG1L, THSD7A, THY1, TICAM1, TICAM2, TIMELESS, TIMP1, TIMP2, TJP1, TLK1, TLR1, TLR10, TLR2, TLR3, TLR4, TLR5, TLR7, TLR9, TM7SF2, TMED7, TMED7-TICAM2, TMEM127, TMEM163, TMEM45A, TMEM63C, TNC, TNF, TNFRSF10D, TNFRSF11B, TNFRSF12A, TNFRSF13B, TNFRSF17, TNFRSF1B, TNFRSF6B, TNFSF11, TNFSF12, TNFSF12-TNFSF13, TNFSF13, TNFSF13B, TNFSF14, TNIP1, TNS2, TNS3, TOP1, TP53, TP53RK, TPM1, TPM3, TPRKB, TPSD1, TPT1, TRAF1, TRAF6, TRAM1, TRAP1, TREX1, TRIM21, TRIM25, TRIM32, TRIM69, TRIM8, TRPC1, TRPC3, TRPC5, TRPC6, TRPM2, TRPV4, TSBP1, TSC1, TSG101, TSLP, TSPYL2, TTC21B, TTC8, TTR, TWIST1, TWIST2, TXN, TXNIP, TXNRD3, TYRO3, TYRP1, UBA52, UBC, UBD, UBE2K, UBE2L3, UBE2V1, UBL4A, UCHL1, UCP2, UMOD, USP14, USP2, UTRN, UTS2, UTS2R, VAMP7, VAMP8, VANGL2, VASP, VAV2, VAV3, VCAM1, VCAN, VCL, VDR, VEGFA, VEGFC, VHL, VIM, VIP, VLDLR, VNN1, VPS33A, VPS50, VPS51, VSIG4, VTCN1, VTN, VWF, WAS, WDPCP, WDR19, WDR4, WDR73, WHR1, WNK1, WNT1, WNT10A, WNT5A, WNT9A, WT1, WWOX, WWTR1, XCL1, XDH, XPO5, XPR1, YAP1, YBX1, YWHAZ, YY1, ZAP70, ZDHHC2, ZEB1, ZEB2, ZFPM2, ZGLP1, ZMPSTE24, ZMYM2, ZNF592
